Gene lists read by software from the paper's tables and supplementary files (Rummagene). Names were converted to human gene symbols, whatever the organism studied; row order is not kept.

Genes (10): CTSC, DCT, HERC2, OCA2, PDE3A, SIK1, SOX5, TPCN2, TSPAN10, TYR
Column: nihpp-2023.06.28.23291873v1.pdf-3-SOX6

Paper: PMC10350142
